Source: Rummagene, which extracts columns of genes from supplementary tables. Genes are given as human symbols even where the study used another organism, and not in the table's order.

Genes (1555): MAP3K14 TIFA SOCS1 EWSR1 CCNA1 RAE1 SPART RAB3IL1 SMAD1 NOC2L TNFAIP3 SYK PSMB5 TFAM APPL1 NUDT1 POLD3 USF1 ZRANB2 GRB2 SNX4 LPL SIN3B MRPS11 BMPR1B LEF1 TNIK ZBTB43 LPAR2 NRBP1 MYF5 IGFBP5 PIAS1 MAGOHB GRIN1 SNX1 VRK1 SRC TRIM27 NEFL HIPK2 RIPK2 COPRS RAD54B PRTN3 WEE1 BAP1 RRP15 ERCC3 NDC80 EP300 CCR5 FKBP1A LIN37 NDRG1 KLC2 EIF4E2 C10orf62 RIOK3 PLSCR4 HDAC7 CORO7 SIRT6 USP46 BARD1 UBA2 CDC25C FBXL18 KDM6A MMP1 SNU13 RXRA IRF2BP1 BAZ2A BCL10 STX7 TCERG1 PDHX PRKD1 NKX2-1 CCNH RHOA MRPS7 IGF2 UBLCP1 GRN ZNF426 HDAC9 NIPSNAP1 DCUN1D1 EGLN3 ARNT2 JAK2 CASP3 MAP3K5 PDCD10 F8 ORC1 HLA-C GSN GPRIN2 SERPINB6 SMC1A F7 POLE2 PFDN6 SERPINB2 ELF3 GNA13 MCCC2 DNAJC3 ETS1 AURKB HCFC1 RBM7 PPM1D RAD23A CCDC116 VARS2 RPH3A MBD2 ARRB2 CD40 KDM5B ADD2 LIN7B HABP4 TRIM63 NFX1 SARNP ZNF417 IL16 BCL2 NSMAF POLR2A LAMA1 DNMT3B SFXN1 QRICH2 PHIP HGS SUCLA2 YME1L1 UBE2K A2M H3C1 OTUB1 CALM1 DLG3 BCAR1 PPARD PNKP PSTPIP1 ADAM12 H2AX YWHAH H4C9 CXCR4 GNB1 ZBTB7A MAP3K1 MAP3K7 MELK NUP214 EIF4A2 NGFR MAP1LC3C TGFB1I1 FABP3 PYCR2 KLF13 MAP1LC3A EIF2AK3 TALDO1 CCDC33 OCRL YY1 TXNRD2 ADAP1 L3MBTL2 PTMA H3C6 PTOV1 RABGGTB NDEL1 TOB1 CD2AP EBF1 UBE2E2 MED29 TRPC4AP PIK3R2 CERS2 GJA1 USP19 HERC5 RRP8 CREBBP GTF2B VASP MYB TOP3B MDC1 LMO2 MED28 SATB1 ERBB2 MTHFD1L CLN3 SMAD2 IL33R POU2F1 POLE RAB3B NOP58 SLC2A4 PSMB4 PRKAA2 SAP30BP ZNF165 ZFP36 MLH1 SMAD4 MME MAPK8IP1 CD2BP2 DYNLL2 AGO3 ERC1 VAPA KIF13B GTF2E2 CDT1 CD2 MRPL1 SIT1 NCSTN ELOC COCH SMAD7 LYZ IQGAP2 MECP2 ACVRL1 RBL2 RFC2 YLPM1 KAT5 LZTS2 ATF4 RAB27A FBXW5 RBPJ PTGS2 TTF1 RCC1L VDR FOXO3 TGIF1 MYC LINGO1 RBL1 ZYX PBX2 CCAR1 HEYL ANAPC4 SMURF2 PARN ELOA2 FGA PML TRPV5 NFKB2 BANP NCOA2 CUL1 PHLDA3 PARP11 SP1 PDCD6IP UNC13B FOS CYLD DDIT3 PSMF1 PCGF2 SNX17 TAF10 FTSJ1 SEC23A CSTF2 E2F3 TACC1 RELA GORASP1 PIAS3 CA2 NLK NCOR2 PRKAR2A LLGL1 STAT5B LRIF1 AK2 DOCK9 MAP2K4 TAF12 PCNT AMBRA1 ANP32A H3C12 PRKN MIF LDOC1 FAF1 RAB3GAP1 SUPT3H TUBA3C KDM4A ITGB1BP1 PHLPP1 CCT6B CDK5R1 ATM ELK3 SETDB1 CACNA1A DIO2 SREBF1 NUMA1 BEX3 RPL22L1 CDKN1A PMS2 WWP2 MED15 ID2 HELZ2 EHMT2 ICAM1 MYD88 PCYT1B GRAP2 PPP1R7 ZBED1 RAB6A ACTR5 RAB8A NFKBIL1 CBFA2T3 HBEGF MAGEB18 ZNF281 TPT1 USP45 ITGAV TYK2 ELN RARA CSH2 DLGAP1 PIAS2 SPG7 SMAD9 HINFP GTF2H1 MEF2D HIRA BIRC3 MDFI AHR EIF2AK4 H4C4 GTF2F2 TFE3 HDAC2 SHMT2 ZNF581 TP53BP2 BAZ1A CBL VPS11 F3 STRIP1 FAM50B ANP32E TCEAL1 PLEKHF2 MAPKAPK3 CPNE4 REL VAV1 ATF3 DCTN2 STK25 KNL1 MKLN1 PLK1 LMX1A MAG FKBP4 GADD45G STMN2 PQBP1 KBTBD7 PHLDA1 ZMYM2 BTRC EGLN1 SETD7 OFD1 NUAK1 RHOC MAP1A PARD3 RBBP5 TP73 NEDD4L NUP54 RUNX3 REST BABAM2 H4C5 FBP1 KLHL12 COL7A1 FBXW7 GADD45A DAB2 RASSF5 ATG7 AGTR1 LCP2 CDK9 MAPK1 PTPN6 GPHN USP2 TAB1 GTF2I DAXX PGM1 FCRL3 HNF4A CHML MED9 IRF2BP2 HSPB2 TRIB3 CD226 TAL1 MDM4 KRR1 MDK WDR35 USP30 PIAS4 BTK GTF2F1 YEATS4 CUL4B SMNDC1 HHEX MYH4 TBP LSM6 DMWD CD22 BRF2 BGN PTN EXOSC4 NELFCD CAPN1 RAF1 SUPT5H POU3F2 PRKCA ITGA1 NXT1 DCC CEBPA FRMD4A PLAT MEAF6 NR2F1 ARRB1 PSEN2 CD1D PAFAH1B3 MLLT3 EXOSC10 ERG ABI1 METTL17 PARK7 ENAH IGF2R GTPBP10 TAF1D HTRA2 TBL1X YAF2 XRCC4 USF2 EPC1 CBFA2T2 ATG4B AATF SMARCC2 KEAP1 PLCG1 TRRAP POLR2G FOXH1 MCF2 PAX3 POU5F1 IRF4 TNNT1 AMOT RB1CC1 CLK1 UPF3B INSR GNG3 DZIP3 JADE1 ATR PDXDC1 SMAD3 GLUD1 DGKZ HNF1A ADORA2A SP3 POLR2B CREB1 CCNE1 KRT31 CLIC1 SMPD4 PAX5 MAX HAX1 TIMM17B RYBP PLEKHA7 STK24 AMPH TRAF3IP2 KMT2B NMI ZNF764 APC SLX1A SLMAP CBX2 TPR MOB4 SHANK1 RAC2 PPFIA2 KHDRBS3 OAT JAM3 LDB1 CARM1 CEACAM5 HSF2 SUMO2 KHDRBS2 MAVS FNBP4 SART1 TRIP6 ATG3 SIAH1 STAT6 PSMA3 POLRMT HDAC1 ZNF148 PPP4C MRPL15 TAB2 USP50 FCGR2A ALDH2 THBS1 ZNHIT1 FOXO1 RPAP3 KCTD15 OTX1 GNB5 ATG12 ING2 COIL RGS14 ING5 PLPP3 RANBP2 CD4 SNIP1 ACTL6A MAPK8 CD44 AXIN1 CASK MECOM FTH1 CDKN2C PKD1 DNM2 POLR3D FBXO32 SYT1 ORC2 PHYH FOXO4 AP1M2 HUS1 NME1 CBX5 PINK1 USHBP1 SMAP1 ZRANB1 FATE1 HIF1A S100B PRPF6 MED8 SFN E4F1 PRTFDC1 PPP1CC CSK RGS6 TNFRSF14 GHR IRF8 SLC25A4 MCRS1 HSF1 KXD1 MCC CXXC5 POLR1A NCOA6 LIN7A CCNK CLTB FBXO5 DNTTIP2 UCHL3 ZNF24 CSNK2A2 ASCC2 MXD1 RNF7 SLIRP BRCA1 CBX4 NASP FHL1 ECI1 ASAP2 NQO2 PRKCI SAT1 PPP6R2 VWF COL8A1 BPTF ARF6 FGFR1OP2 UPF2 ECH1 NCOA1 TNF STOML2 FAS SCAF11 NFKB1 ZBTB16 FBN2 STRN3 TGFB1 GSTK1 CHEK1 NME1-NME2 SPRY2 AQP1 MAP3K8 AHCYL2 TBL1XR1 SMARCE1 ELK1 PSMB1 SMARCD1 MAGEB2 SPARC ELAVL4 APOB XPC ZNF408 HDAC4 CATSPER1 TMED9 HERPUD1 CDCA3 RELB RUNX2 CCND1 COP1 CHD8 ZHX1 MAGEA11 GSK3B NOA1 PPARA GTF3C2 CACNB4 TSG101 SENP3 BCL6 INO80 LRSAM1 RAB3A ATP5PD RBX1 SMC3 NIF3L1 PTBP2 PTK2B CDC42EP1 TELO2 UCHL5 ANKRD44 DDX56 MTOR ABLIM1 CDC16 DNAJC2 SUCLG2 USP11 NFATC2 UIMC1 NINL MRPL44 MRPL58 TSC2 ATP6V1E1 CEBPB ATG16L1 RBM41 TGFA IFT54 ZNF638 BCAS1 NAP1L5 CNTN2 TBK1 BICD1 NECTIN3 HSPG2 MYOD1 CHAF1A CHEK2 ANAPC7 TNFRSF1B TRIM37 ASCC3 CSNK2B LSM3 APBA2 NPDC1 JUNB ITGA2 MAGED1 MT-CO2 TMSB4Y HAND2 CHD1 ING3 H3C10 STRN4 TRAF3IP3 MAPK10 MED23 CFDP1 GCC2 MRPL27 LAT YY1AP1 LSM1 CENPA PTP4A3 PDGFB HOXB9 CAMK2D IGF1R GNA12 SYTL5 PCBD1 RPH3AL MED1 PSMA2 MRPL20 POLR2E GAR1 TWIST1 DVL2 RPS6KB2 TP53BP1 DROSHA BCR FECH WRN EHMT1 SMARCAD1 PFDN4 PMPCB PAXIP1 BABAM1 MRPL48 TLE1 SCRIB TERT BLM PTPN21 BAD H3C15 TAP1 SPTA1 TSNAX NDUFA9 UBA52 PTPRF DNMT3A RAB27B MED19 CHFR GIT1 SYNJ2BP IL4R GABARAP MITF TRPV1 CAPN3 GP1BA LSM4 PDGFRA TNFRSF1A RUNX1T1 CABIN1 H3-3B UBC SENP1 KLHL42 UBE2I RCOR1 SPHK1 LMO4 CPNE1 NELFE IGFBP3 TEAD4 SUZ12 CNOT9 ATP6AP2 NCOA3 H3-4 ITGAM BCOR MCU PKN1 BICD2 HTT MNAT1 NCOR1 SUMO1 CTTNBP2 LDB2 WDFY3 CACYBP PHLPP2 DCN CSF3R GATA1 TEX11 TAF4 CCDC85B TUBA3D TCF3 NUDT18 RALYL TRPV4 STRIP2 PRKCZ PLAUR HMG20B GOLGA3 BUB1 DYRK1B PTPN12 CNNM3 GSPT1 CEP63 ERO1A NDUFA5 NR0B2 SLX4 MAP3K4 EBI3 TSR2 ZNRD2 CENPC EED KRTAP4-12 CDKN1B NR1I2 CTCF DLG1 NOLC1 BMPR2 OLA1 AKAP9 H4C16 PTPN4 CHIC2 RHPN2 CCNDBP1 SPI1 GCH1 NCF1 CEP70 USP3 MRPL28 RAD21 ITGAD COQ8A LCK ARAF DCXR DYNLT1 EZH2 MAPT KAT2B VAPB ATXN1 LIN54 SMARCA2 TERF1 FRMD6 ITGB5 IGF2BP1 PDCD4 MATK H4C15 PARD3B MRPL4 CDK8 RGPD5 RABAC1 APBB1 FBLN5 FEN1 IKBKG H3C14 BNIP3L FHL2 CALCOCO2 SAP130 KAT2A VPS16 EIF4ENIF1 LACRT CLASP2 GADD45GIP1 DIABLO ELF2 CENPU KAT7 MBIP CCND3 COL1A1 SCFD1 DNAJC19 IKBKE CSH1 SNX2 SLC34A1 LNX1 SERF2 FANCG USP36 TUBGCP4 SH3BP2 CLINT1 UBE2N TRAF3 SORBS2 WDR48 AGO4 CRY1 XPA E2F1 ZFYVE9 IKBKB ID3 BAHD1 URI1 SYMPK TAF11 PAK1 NUP133 AASS ITGA2B DST MAP3K3 VPS33A SLA NPAT SRF ITGAL RASSF1 TGFB2 STAG1 MMP2 SET NFKBIB TUBB2B NUMB ISL1 SPG21 CUL2 ARHGDIA SF3A3 STK11 PLSCR1 MYCBP2 SENP6 SPAG9 CASP8AP2 ELF1 PRELP PRP4K ING4 USP20 RAB7A ENKD1 FN1 KIF4A TGFBR1 MLLT1 HDAC5 RHOXF2 PES1 CCND2 SPTBN2 KDM2A UBB PTPRC USP1 RPAP2 SIAH2 PTPN13 DNMT3L HERC2 FBXL5 AHCYL1 NDUFS1 L1CAM GPS2 MAP4K2 UBA5 RANGAP1 CDH1 EGF ADGRB1 GTF3C1 ERG28 TAF1 F2R USP12 CKS1B BAZ1B ZNF451 EPAS1 PER2 ACADVL FCHSD2 MED26 TRAF6 TTC27 STAT3 NDUFS2 LSM2 BORA FBXO4 ZBTB33 ESR1 BEX2 TUBG1 CSF2RB SEC13 PFDN5 FOXP1 RAD50 RAD18 SGO1 MORF4L1 CKS2 APEX2 NRIP1 TNFRSF25 CBX8 CDKN2A FOXM1 SMG1 SENP2 MED10 TRMT6 ABHD10 MCM2 CUL7 IL2RB ATRX TF JUN CDC27 PLG PDE4D NDN APP PSMA7 TTF2 DISC1 GNB2 FADD PRDX4 RORA DVL1 CHGB ZNF250 PARS2 SUV39H1 PIK3R1 CYTH1 HDAC6 KLHL20 NSUN4 ERAL1 ANKRD52 BCL3 KMT2A GABPA SOCS3 PFN2 CASR THRA ATP5PB ZBTB21 PRPF3 DOCK1 BMI1 DHFR CDC20 ITGB2 POLDIP3 CFLAR SYTL4 CBX1 HDGF TCEA1 POLR1E FCGRT HEY1 KDM5C PPP1R9B OSBPL10 PMPCA UBXN7 ATIC RAD9A NECAB2 KHK TANK SRCAP CYP11A1 ZBTB8A POLE3 BRD4 STK4 MAPK8IP2 NME3 POLR2D ERCC8 MAP3K11 MTA1 MAPK3 CFTR USP39 AGO2 GNAS TOR1A TRAIP PIM1 VCAM1 CUX1 JAK3 FKBP2 IFNAR2 LMO3 MRPL18 WDR5 PRKCB SNRNP40 SPATA2 OTUD4 FBXW11 PSMA6 NID1 DKC1 NEDD9 MCM3AP EPB41 PDGFRB SUN2 NHERF1 MYOZ2 CDK7 MBD1 ACVR2B GPN1 MRPL37 ASF1A NADK THRB UMPS USP4 LSM5 TRMT10C MORF4L2 GNG4 PLAU BRME1 PASK TSC22D4 CRKL SIN3A EFEMP2 KDELR1 MATN2 PPARG SUPT7L CD46 PRMT1 SKP2 MYBL2 CBLB SSBP1 RAD17 SS18L1 KIF5B MCL1 NEDD4 HIPK1 FBLN1 CTSB FAM131C UQCRC1 ZEB1 MRGBP GIT2 PPP2CB TRAF1 MSH2 RAB2A UXT DES APEX1 MATN1 COMMD1 ZNF439 MFAP5 STK26 NKRF TSC22D1 GSTP1 SMARCB1 DVL3 CALCR MRPL22 FAM124B EPS8 PPP2R2D EXT2 PRKCD TFIP11 GTF3C3 ATN1 DAG1 NFKBIA PPP1CA PAG1 HOXA1 CHUK DFFA NID2 F2RL1 GIPC1 GGA2 MED31 SLC25A12 EDNRA BRD7 MRE11 SMAD5 TCF7L2 PFDN1 PTPN11 PIH1D1 RIMS2 CDC25A EXOSC2 LAS1L VDAC3 GCC1 GOLGA2 CDC23 TRIM29 NEK6 DPH1 MTCP1 ESR2 SUGT1 CXADR RFX1 CAPN2 RNF2 MKI67 AFDN BIRC2 PTK2 UTP14A MAD1L1 LRRC47 PRKCE GLRX3 DTNBP1 KRT15 RLIM SP100 RBPMS NR4A1 PTPN2 HSPA1A CHM MET ICAM3 CEBPD ZCCHC10 HDAC3 HCK F2 SHC1 HAP1 USP43 TCEA2 MRPS30 ICAM2 TRIM23 TFAP2A ALDH18A1 NR3C1 CMBL SIRT1 MRPS17 TLE5 DIAPH1 CALM3 PABIR2 NFRKB ASH2L ZMYND8 DNAJC8 EPOR ATG5 SRM WDR20 PAFAH1B1 CEP126 CD8A CDC73 PDS5B TIMELESS NDUFAF3 FAM107A GALK1 WRAP73 NIPSNAP2 IRF1 TRIM33 ATF7 MED21 PPP5C P4HA2 TDG TAF5 USP21 TGM2 ERCC5 LEPR DRAP1 LYN TGFBR2 CTNND1 MRPS21 MYOG MYT1 WDCP FANCI POLR3E MYLK2 MCM10 LSM7 PDLIM1 POLR1G DYNC2H1 ZCCHC8 PPARGC1A ZNF440 S100P IKZF1 FYN MDM2 FANCD2 LYL1 FHOD1 IFT172 FHL3 NUP155 POLA1 BUB1B KLF5 CSNK2A1 MRPL13 VTN PINX1 BOP1 ING1 PGR CXXC1 GORASP2 USP44 RB1 PTHLH ADD1 MAPK8IP3 LRP2 CLSPN RAB4A CDK2 BEND3 CD59 PSMB3 MRPL2 PRDX2 AKT1 PAK5 PLCG2 XRN1 RGS7 PRPF4 VHL NDUFV1 PPP1R8 NTAQ1 ILK WBP11 FBXO2 RAB8B CLPX DTL DMRTB1 PDK3 PXN DDX42 COL2A1 E2F6 OTUD5 USP53 NR2E3 ITCH FBXO11 RASA1 IPO13 STAT5A CDK6 ZWINT MRPL3 ETV6 RIN1 ASF1B SMN1 STAG2 MARK2 CD3E ERCC4 RIPK1 SLC25A1 DAPK3 FBXO33 NEUROD1 RPRM USP7 TRAF2 MRPL50 CHMP2B RFXANK NEK9 TNFRSF8 TENT5A NFKBIE TRADD IRAK1 TOLLIP N4BP3 CDC34 NDUFS3 ATAD5 TXNIP ITGB3 KDM1A MAPK14 ERC2 RAB37 TSC22D3 CCDC185 CTTNBP2NL SNAI1 SERINC3 ANK1 RGPD6 IWS1 NCK1 RGS20 IRF3 PSMD10 SARS2
Column: mbo006184214st3.xlsx-Table_-_Connecting-ID

Genes (408): RAB3A ICMT PHF5A RAB6B CYP2U1 ITM2B TPM4 ERLIN2 KRT14 SYNCRIP GEMIN4 PSME1 TESC HSP90AB1 AP2A2 SF3A2 CBX3 PRSS1 NFIA HNRNPAB FBXW2 PHB2 IQGAP1 HSPD1 DNM1L SNRNP200 SDF4 KARS1 USP42 GDF10 TTI1 USP10 JAK1 PSMD13 BPIFB1 EIF3D CNOT1 XPOT CDK2AP1 PSMC4 CTNNB1 ACTG1 KRT5 AIMP2 EFTUD2 RPS10 LACTB PSMD1 SRSF9 POLR2L ATP5PO DDX55 INF2 CCN1 PRKAR1A LRPPRC COPS7A TUBB TMED2 EEF1A2 RPS15 EIF3C EIF3A VCP MRPL12 PSMC6 ACTA1 EIF4B NCAPD3 THOC2 PSME2 CTBP1 IRF2 ALDOA CAD DARS1 DMAP1 PLOD3 PIN1 SAFB2 GCN1 FARP1 MTCH1 TXNDC5 GTF3C5 TUBAL3 NXF1 PSMD12 EIF4A3 HLA-B MYEF2 CTSD RANBP9 MYL6 MRPL49 DNMT1 ARHGEF19 SERPINH1 NUP205 SHROOM3 NUP93 RETN ZBTB2 RPL23A IPO5 SF1 MIGA2 SSRP1 ARFGEF2 GNRH2 CAVIN1 SF3B2 SNRPF HSPA9 RPS7 NUDT4 BASP1 PSMB6 SIGLEC5 ACTN1 PSMA5 DHX15 HSPA1B PPIB UQCR10 LGALS3 TRA2B SF3B3 CYC1 LHX3 PSMD7 ITGA3 AGAP4 EIF4G3 MAD2L1 IARS1 RPL32 RPLP2 AGK XAB2 CLPTM1 TOMM40 NELFB TUBA4A CSRP1 TRIR TRMT61A PPM1B VGF SDF2L1 NCOA5 HSPA2 PHB1 SAMHD1 RPL11 ITLN1 RPN1 UBR5 KRT6B HSPB1 DNAJB11 P2RY12 RPL3 MLYCD YTHDF3 USP15 ZC3H15 AP2S1 KCTD5 OPN1SW PSMC3 PVR TAMM41 STAB1 LPCAT1 S100A4 TNK2 TPI1 RPS19 DPM3 SF3A1 CAPZB DNAJC11 COMTD1 USP24 RPL10L PCDH18 ARMC6 SGTA SNRPG ACACA KCTD17 TNPO1 ATP6V0C PSMB2 VIM MAP2K3 CCT6A SND1 WDR77 HSPA5 RPL37 FXR2 RCN1 CLTC HMGN2 SLC39A7 BAG3 TNFRSF18 NEMF YWHAZ SNX6 POLE4 CNIH4 EIF3I RPL27A EIF3B SRPK2 SRRT RPS12 CNGB1 HSF4 IMPA2 EIF6 SLC22A6 RACK1 ARHGEF28 PDGFRL HNRNPM NDUFS8 CAPZA1 MAP1B CCT8 UAP1 XPO1 TRAPPC9 LUC7L ARCN1 ARTN AHNAK SNRPA NME2 RAB18 RBM10 LRP1B LY6G6C TXNL4A HACD3 NLE1 PRDX3 PRKACA SQSTM1 SIKE1 NCBP3 RAP1B NTHL1 PSMD2 CASC3 EEF1G STK38 PSMD4 PLCH2 MATN3 DRC7 PRPF8 RPL26 INTS2 MAP1LC3B HNRNPK FAM135A SNRNP70 ATAD1 SLC25A5 TRIM28 SLC16A1 UNG HPGD NONO DNAJC9 ATAD3A NCLN GNAI2 IGF2BP2 PRPF40A RUNX1 BAIAP2 HSPA1A NACA KRT18 CCDC178 ARHGEF10L CIRBP ATCAY PLK3 SF3B5 PPA1 ATRN MRPS28 BIRC6 ATP6V1A TARBP1 RPL15 LASP1 SNW1 PSMD6 PEX19 BRD8 VNN2 S100A10 YWHAE PRC1 U2AF2 DHX30 COPB1 B2M PSMA1 TRAP1 TMED10 SNRPB COPA GGTLC2 PSMA4 PPM1G LRRC59 MRPS23 RBM42 SRSF7 SNRPA1 HNRNPA2B1 RPS17 CRY2 PSMD11 TRIM14 ILF3 IMMT SNRPC CFAP20 XRN2 S100A1 RPS14 EEF2 MYH10 DDX3X TUBB2A PUF60 KANSL1 KHSRP PPP2R1A FUS RNF150 CAND1 TBL3 USP9X SF3B1 BUB3 MDM2 SON GBF1 SLC2A12 CD48 NUP98 SLC2A1 NOC4L PSMC1 CHERP MRPS31 DDX21 PUS7 ATP5MG PSMD3 CAPNS1 COA3 NDUFA8 RAN TBC1D15 MRPS27 IK FERMT3 GDI2 GPRASP2 PDIA3 WNT9A BYSL SF3B4 ANP32B NUP160 CCT3 PRPS1 GPS1 CKAP4 COPS7B NCKAP1L ATAD3C HEXIM1 NUDC E2F7 PRPSAP1 SNRPD3 PLD3 PPP6C DAP3 CAPRIN1 EIF4A1 NEK8 ECD TAT MCM5 PSMD14
Column: mbo006184214st6.xlsx-Sheet1-A_list_of_primers_used_for_qPCR

Paper: PMC6299219 (part 2 of 2)
